Gene lists read by software from the paper's tables and supplementary files (Rummagene). Names were converted to human gene symbols, whatever the organism studied; row order is not kept.

Genes (80): ABCA2, AGRN, ALDH16A1, AMDHD2, APH1A, ARSA, AURKAIP1, BAD, CAPS, CFAP157, CIMAP1B, COL18A1, COL1A1, COL5A1, CORO7, COX5B, CRIP2, CXXC5, EGLN2, EMC10, EPN1, FASTK, FBLIM1, FBLN1, HSPG2, ISG15, KANK1, LAMA5, LASP1, LGALS3BP, LMF2, LMNA, LTBP3, MDK, METRN, METRNL, MZT2A, MZT2B, NAPRT, NAT14, NDST1, NDUFS7, NECAB3, NME3, PARP10, PFKP, PGAM1, PIGQ, PIN1, PKD1, PNPLA6, PPFIBP1, PSMB10, RABAC1, RPL39, SDF2L1, SELENOH, SERPINH1, SIGIRR, SIVA1, SLC25A3, SLC2A6, SLC38A10, SLC67A1, SLC75A1, SREBF1, SSBP4, TCIRG1, TEDC1, THOP1, TRAPPC5, TSPO, TSSC4, TTYH3, TUBGCP2, UBXN6, UNC45B, UQCR11, UQCRC1, VASN
Column: srep40325-s2.xls-Significant_genes_2_fold-Gene
Caption: Supplementary File 1

Genes (2359): A1BG, A4GALT, AAAS, AAMDC, AAMP, AASDHPPT, ABCA1, ABCA2, ABCA7, ABCB8, ABCD3, ABCF1, ABCF2, ABHD12, ABHD14A, ABHD14B, ABHD16A, ABHD8, ABI3BP, ABLIM1, ABLIM3, ABTB1, ACAP3, ACBD3, ACD, ACIN1, ACOT2, ACOT7, ACOT8, ACTG1, ACTN1, ACTR10, ACTR6, ADAM15, ADAM8, ADAM9, ADAMTS7, ADAT3, ADCY3, ADGB, ADGRG1, ADGRL2, ADIRF, ADNP, ADRM1, AFAP1L1, AGAP2, AGAP3, AGAP5, AGK, AGPAT1, AGPAT2, AGPAT3, AGRN, AHCTF1, AHDC1, AHNAK, AIP, AIRIM, AJUBA, AK2, AKAP1, AKAP12, AKAP8, AKAP8L, AKIP1, AKR1B1, AKR7A3, AKR7L, ALDH16A1, ALDH1A3, ALDH3B1, ALG3, ALKBH3, ALKBH4, ALKBH7, AMDHD1, AMDHD2, AMOTL2, AMPD2, AMPD3, ANAPC11, ANAPC2, ANAPC5, ANAPC7, ANKRD11, ANKRD13D, ANKRD40, ANKZF1, ANO8, ANP32B, ANTXR2, ANXA1, ANXA6, AP1B1, AP1M1, AP2A1, AP2S1, AP3D1, AP3S1, AP4E1, AP4M1, AP5B1, APBA3, APBB2, APH1A, API5, APPL1, APRT, AREL1, ARF4, ARF5, ARFGAP1, ARFIP1, ARFIP2, ARFRP1, ARHGAP21, ARHGAP45, ARHGDIA, ARHGEF1, ARHGEF17, ARHGEF28, ARHGEF38, ARID1A, ARIH2, ARL14EPL, ARL2, ARL6, ARL8B, ARL9, ARMC6, ARPC1A, ARPC1B, ARPC2, ARPC5, ARRB2, ARSA, ASAH1, ASAP1, ASCC2, ASMTL, ATF7IP, ATG10, ATG13, ATG16L2, ATG3, ATG7, ATL2, ATM, ATN1, ATOSB, ATOX1, ATP13A2, ATP13A3, ATP1B3, ATP2A1, ATP5F1A, ATP5F1B, ATP5F1D, ATP5IF1, ATP5MK, ATP5PO, ATP6V0A1, ATP6V0A2, ATP6V0B, ATP6V0D1, ATP6V1A, ATP6V1G1, ATP6V1H, ATR, ATRNL1, ATXN1, ATXN2, ATXN7, AUP1, AURKAIP1, AXDND1, B3GAT3, B4GALT3, B9D2, BAD, BAG5, BAIAP2L1, BAIAP3, BASP1, BAX, BAZ1A, BBS1, BBS2, BCAM, BCAR1, BCAS4, BCAT1, BCKDK, BCL2L2, BCL2L2-PABPN1, BCL3, BCL7B, BCL7C, BCLAF1, BDKRB1, BEST1, BET1L, BHLHE41, BICD1, BIN1, BLCAP, BLTP1, BLTP2, BLVRB, BMAL1, BMP1, BMP4, BMX, BNIP1, BOD1, BOK, BOLA1, BOLA2B, BRAT1, BRD2, BRD3OS, BRI3, BRICD5, BRPF1, BRPF3, BSG, BTBD1, BTBD2, BTN3A2, BUD13, BUD23, BUD31, BZW1, C11orf58, C12orf57, C14orf132, C14orf39, C15orf40, C18orf54, C19orf25, C19orf44, C1QBP, C1QTNF1, C1orf122, C1orf159, C1orf54, C1orf56, C2CD3, C3, C6orf89, C8orf33, C8orf82, C9orf40, C9orf78, CABIN1, CADM1, CAGE1, CAMLG, CAMSAP1, CAMTA2, CAND1, CANT1, CAPN1, CAPN10, CAPN12, CAPN15, CAPN2, CAPN7, CAPS, CARD19, CARHSP1, CASC3, CASKIN1, CASKIN2, CASP2, CASP4, CATSPERB, CAVIN3, CBLL1, CBX6, CCAR2, CCDC102A, CCDC106, CCDC124, CCDC126, CCDC142, CCDC171, CCDC174, CCDC175, CCDC28B, CCDC59, CCDC7, CCDC71L, CCDC85C, CCNC, CCNE2, CCNH, CCNJL, CCT3, CCT4, CCZ1B, CD14, CD151, CD276, CD44, CD68, CDC23, CDC34, CDC37, CDC42EP3, CDC42EP4, CDC45, CDC7, CDC73, CDCA5, CDCA7, CDH13, CDIPT, CDK12, CDK2, CDK2AP2, CDK4, CDK5RAP2, CDV3, CEACAM19, CEBPD, CELF1, CELSR1, CENPM, CENPT, CENPX, CEP250, CEP44, CEP89, CEP95, CERCAM, CERS5, CFAP157, CFAP45, CFAP73, CFB, CFHR3, CHAF1A, CHAF1B, CHAMP1, CHCHD1, CHCHD2, CHCHD5, CHD1, CHD8, CHEK2, CHID1, CHLSN, CHMP6, CHPF, CHRAC1, CHST12, CHTF18, CHTF8, CIAO3, CIBAR1, CIC, CIDEB, CIITA, CIMAP1B, CIZ1, CKB, CLASRP, CLCN2, CLDN12, CLINT1, CLIP2, CLIP3, CLMP, CLN6, CLPP, CLPTM1, CLSPN, CLSTN3, CLU, CLUH, CMC1, CMC2, CMC4, CMIP, CMSS1, CNIH2, CNIH4, CNOT1, CNOT11, CNOT12, CNOT2, CNOT3, CNPY2, CNTD1, COA1, COA5, COA6, COBLL1, COG1, COL18A1, COL1A1, COL1A2, COL27A1, COL4A2, COL5A1, COL6A1, COL6A2, COL9A2, COMMD1, COMMD10, COMMD4, COMMD5, COMMD6, COMMD8, COMMD9, COMT, COP1, COPB1, COPE, COPS3, COPS5, COPS7B, COPS9, COQ8B, COQ9, CORO1A, CORO1B, CORO1C, CORO7, CORO7-PAM16, COTL1, COX11, COX16, COX5B, COX6A1, COX6C, COX7A2L, COX8A, COXFA4, CP, CPA4, CPD, CPLANE2, CPNE8, CPOX, CPSF4, CPSF7, CPTP, CRAT, CRCP, CREBBP, CREBL2, CRELD2, CRIP2, CROCC, CROT, CRTC2, CRTC3, CSGALNACT1, CSK, CSNK1A1, CSNK1D, CSNK1G2, CSNK2A1, CSTA, CTBP1, CTBP2, CTNNB1, CTPS1, CTSD, CTTN, CTU2, CUEDC1, CUTA, CXXC5, CYB561, CYB561A3, CYB561D2, CYB5R4, CYBA, CYBC1, CYC1, CYGB, CYP21A2, CYP2C19, CYP4F22, CYTH1, D2HGDH, DALRD3, DAP, DAP3, DAPK3, DAZAP1, DBN1, DCAF1, DCAF4, DCAF6, DCAF7, DCK, DCLRE1B, DCP2, DCTN2, DCTN4, DCUN1D5, DCXR, DDAH2, DDIT4, DDOST, DDR1, DDT, DDX1, DDX10, DDX11, DDX19A, DDX19B, DDX23, DDX24, DDX27, DDX42, DDX49, DDX5, DDX54, DDX60L, DECR2, DEDD, DENND2B, DENND4C, DEPDC4, DGCR6, DGCR6L, DGCR8, DGKI, DGKQ, DHCR7, DHFR, DHRS7B, DHX33, DHX38, DHX40, DHX9, DISP1, DIXDC1, DKC1, DKK3, DLC1, DLG2, DLGAP4, DLL1, DMAC1, DMAP1, DMXL1, DMXL2, DNAH12, DNAJB6, DNAJC11, DNAJC14, DNAJC6, DNAJC7, DNM2, DNMBP, DNMT1, DNTTIP1, DOC2A, DOCK5, DOHH, DOLPP1, DPF2, DPH1, DPH3, DPM2, DPM3, DPP3, DPP7, DPY19L4, DPYSL3, DRAM1, DRC4, DROSHA, DSE, DST, DTL, DTNBP1, DTX2, DUS1L, DUSP5, DUSP6, DUT, DYM, DYNC1H1, DYNC1LI2, DYNC2I2, DYNC2LI1, DYNLL1, DYNLT2B, E2F2, E2F4, E2F8, E4F1, EBAG9, EBNA1BP2, ECH1, ECI1, ECPAS, ECSIT, EDARADD, EDC3, EDEM1, EEF1B2, EEF1D, EFCAB10, EFHD2, EFL1, EFTUD2, EGFL7, EGLN2, EHBP1L1, EHD2, EHMT1, EHMT2, EI24, EID1, EIF2A, EIF2B2, EIF2B3, EIF2B5, EIF2S3, EIF3C, EIF3D, EIF3E, EIF3G, EIF3L, EIF4A3, EIF4E, EIF4EBP1, EIF4ENIF1, EIF4G1, EIF4G2, EIF4G3, EIF4H, ELAC2, ELF4, ELFN2, ELL2, ELMOD2, ELMOD3, ELOB, ELOVL1, ELP3, ELP5, EMC10, EMC4, EME1, EME2, EMILIN1, EML2, EML3, ENDOV, ENKD1, ENO3, ENTPD6, ENTR1, ENTREP3, EPAS1, EPHB4, EPN1, EPS15L1, EPS8, ERAL1, ERG28, ERLEC1, ERRFI1, ERVK3-1, ESCO2, ESRRA, ESYT1, ESYT2, ETHE1, ETNK1, ETS2, EVA1B, EVA1C, EVI5L, EVL, EWSR1, EXO1, EXOSC10, EXOSC4, EXOSC8, EXT1, EZH2, EZR, FAAP100, FAAP20, FADS1, FAHD1, FAM131A, FAM13B, FAM168B, FAM199X, FAM234A, FAM3A, FAM50A, FANCA, FANCE, FANCF, FANCG, FARP2, FARS2, FASN, FASTK, FASTKD1, FASTKD4, FAU, FBF1, FBL, FBLIM1, FBLN1, FBRS, FBXL15, FBXL17, FBXL18, FBXL19, FBXL6, FBXO9, FBXW5, FDX1, FDXR, FGFR1, FGFRL1, FHAD1, FHIP2B, FIBCD1, FICD, FILIP1L, FIP1L1, FKBP10, FKBP15, FKBP4, FKBP8, FLII, FLVCR2, FLYWCH1, FLYWCH2, FN1, FNBP4, FOSL1, FOXG1, FOXJ3, FOXP1, FPGS, FRG1, FRMD3, FRMD8, FRYL, FSCN1, FSD1, FTSJ3, FUBP1, FURIN, FUS, FUT8, FUZ, FXYD5, FYN, FZD2, G0S2, G2E3, G3BP2, GABARAPL1, GABPB2, GAK, GALK1, GALNS, GALNT1, GALNT2, GAMT, GARIN2, GART, GAS2L1, GAS6, GATD1, GATD3, GDI1, GDI2, GEMIN2, GEMIN4, GEMIN7, GFUS, GGA3, GHDC, GINS2, GIPC1, GLRX3, GLS, GLTP, GMFB, GMNN, GMPPA, GMPPB, GNAI1, GNAI2, GNAT1, GNB1, GNB2, GNB5, GNL3, GNPDA1, GNPTG, GOLGA2, GOLGA3, GOLGA7, GOLM1, GON4L, GOSR1, GOSR2, GPAA1, GPAT4, GPATCH4, GPATCH8, GPC1, GPHRA, GPR137, GPR160, GPR161, GPS1, GPS2, GPX1, GRAMD1A, GRAMD4, GRB14, GRIPAP1, GRK2, GRN, GRPEL1, GSDMD, GSK3A, GSK3B, GSKIP, GSN, GSTO1, GTF2H4, GTF2H5, GTF2IRD2, GTF2IRD2B, GTF3A, GTF3C1, GTF3C5, GTPBP1, GTPBP2, GTPBP3, GTPBP4, GTPBP6, GTSE1, GUK1, H1-10, H2AJ, H2AX, H2AZ1, H2BC12L, H2BC5, H3-3B, HACL2, HADH, HAGH, HAGHL, HARBI1, HAS1, HAUS8, HAX1, HCFC1R1, HDAC10, HDAC2, HDAC4, HDAC7, HDAC9, HDGFL2, HDGFL3, HDHD3, HEATR6, HELZ2, HERC3, HERPUD2, HEXA, HEXD, HFM1, HGS, HIGD2A, HINT1, HIPK2, HK1, HLA-B, HLA-C, HLA-E, HLA-F, HMG20B, HMGA1, HMGCL, HMGN2, HMGXB3, HMOX1, HMOX2, HNRNPA0, HNRNPA3, HNRNPD, HNRNPH1, HNRNPH3, HNRNPLL, HNRNPU, HNRNPUL1, HOMER3, HOOK3, HOXA10, HOXB2, HRAS, HSD17B6, HSPA9, HSPBP1, HSPD1, HSPG2, HYPK, IBTK, ICAM5, ID1, ID3, IER3IP1, IER5L, IFI27, IFI27L2, IFI30, IFRD2, IFT54, IFT57, IFT81, IGF2BP2, IGFBP6, IGFLR1, IGHMBP2, IGSF8, IK, IKBKB, IKZF2, IL11, IL17RC, IL18BP, IL1RAP, IL4R, ILF3, IMPDH2, INF2, ING5, INO80, INO80C, INPPL1, INSIG2, INTS1, INTS11, INTS12, INTS2, INTS4, INTS6, INTS9, IPO8, IQCE, IQGAP1, IRAK1, IRF1, IRF2BPL, IRF3, ISG15, ISG20, ISG20L2, ISOC2, IST1, ITFG2, ITGA3, ITGAE, ITGB5, ITPA, ITPR2, ITPRID2, IWS1, JAGN1, JMY, JOSD2, JSRP1, JTB, JUP, KANK1, KARS1, KAT14, KAT5, KAT7, KATNB1, KATNBL1, KBTBD3, KCNAB2, KCNJ12, KCNN4, KCTD15, KDM3A, KDM4B, KDM5A, KDM5C, KEAP1, KGD4, KHSRP, KIAA1191, KIAA1671, KIF1C, KIF2A, KIFC2, KIFC3, KLC1, KLC2, KLF17, KLHDC8B, KLHL17, KLHL36, KLHL7, KLRC1, KMT2E, KMT5A, KMT5C, KNOP1, KPNA4, KRI1, KRT10, KRT8, KTN1, KXD1, LAGE3, LAMA4, LAMA5, LAMB1, LAMB2, LAMC2, LAMP3, LAMTOR2, LAMTOR4, LANCL2, LARP1, LARP4B, LARS1, LASP1, LBHD1, LDB2, LDHB, LDLRAD3, LEF1, LFNG, LGALS1, LGALS3, LGALS3BP, LIG1, LIMA1, LIMD2, LIN7B, LLGL1, LMAN2, LMBR1L, LMF2, LMNA, LMNB2, LMO4, LNPEP, LOC100996696, LOC102724334, LONP1, LOXL2, LRCH3, LRFN4, LRP1, LRP10, LRP5, LRPAP1, LRRC37B, LRRC59, LRRC8A, LRRC8C, LRRC9, LRWD1, LSG1, LSM7, LTBP3, LTBP4, LTO1, LY6E, LYPLAL1, LYST, LZTS2, MACF1, MACO1, MAD2L1BP, MADD, MAEA, MAGED4, MAGED4B, MAIP1, MAK16, MALL, MAMDC4, MAN2C1, MANBAL, MANSC1, MAP1LC3A, MAP1S, MAP2K2, MAP2K7, MAP3K11, MAP3K13, MAP3K20, MAP4, MAP7D1, MAP7D3, MAPK1IP1L, MAPK6, MAPKAPK5, MARCHF1, MARCHF4, MARCHF5, MARK4, MAST2, MAX, MAZ, MBD3, MBD6, MBTPS1, MCM10, MCM3, MCM4, MCM5, MCM7, MCOLN1, MCRIP1, MCRIP2, MCTS1, MDC1, MDGA2, MDH1, MDH2, MDK, ME2, MECR, MED1, MED13L, MED15, MED16, MEGF10, MEGF6, MEGF8, MELTF, MEN1, METAP2, METRN, METRNL, METTL21A, METTL26, METTL5, MFAP3, MFHAS1, MFSD1, MFSD11, MFSD12, MFSD2A, MFSD6, MGAT1, MGAT4B, MGAT5B, MGST1, MIA3, MIB1, MIB2, MICALL2, MICOS10, MICOS13, MIEF2, MIF, MINK1, MINPP1, MIX23, MKKS, MKLN1, MMP14, MMP17, MNMIP1, MOB1A, MOB4, MOGS, MOK, MORC2, MPC2, MPDU1, MPG, MPLKIP, MPP4, MPRIP, MRC2, MRFAP1, MRGPRF, MRPL16, MRPL19, MRPL23, MRPL34, MRPL37, MRPL38, MRPL4, MRPL41, MRPL43, MRPL52, MRPL53, MRPL54, MRPL55, MRPL57, MRPL9, MRPS12, MRPS17, MRPS18A, MRPS24, MRPS26, MRPS34, MRPS5, MSANTD3, MSC, MSH6, MSI2, MT1X, MTA2, MTCH1, MTCH2, MTERF4, MTFR1L, MTHFD1, MTHFD2, MTHFD2L, MTLN, MTMR6, MTNAP1, MTOR, MTRF1L, MTRR, MVB12A, MVD, MVP, MXD3, MXD4, MYADM, MYBL2, MYO1C, MYO9B, MZT2A, MZT2B, NAA15, NAA38, NAA50, NACC1, NACC2, NADK, NAE1, NAGLU, NAPRT, NAT10, NAT14, NAV2, NAV3, NBEA, NBEAL1, NBPF9, NCAPH2, NCBP2, NCF1, NCKAP1, NCLN, NCOA7, NCOR2, NDEL1, NDST1, NDUFA1, NDUFA11, NDUFA2, NDUFA9, NDUFAB1, NDUFB11, NDUFB2, NDUFB6, NDUFB7, NDUFC1, NDUFC2, NDUFS3, NDUFS6, NDUFS7, NDUFS8, NDUFV1, NECAB3, NEDD4L, NELFB, NET1, NEXN, NFE2L1, NFIX, NFKBIA, NFKBIZ, NFS1, NFYC, NHERF1, NHERF2, NIBAN2, NINL, NIPSNAP3A, NLRC5, NMD3, NME2, NME3, NME7, NMRK1, NMT1, NOB1, NOD1, NOL3, NOL8, NOLC1, NOMO1, NOP16, NOP2, NOP53, NOP56, NOX1, NPC1, NPEPPS, NPIPA7, NPIPA9, NPIPB12, NPIPB13, NPIPB2, NPIPB4, NPIPB5, NPLOC4, NPM1, NPPA, NR1H2, NR2F1, NR2F6, NRDC, NSA2, NSDHL, NSFL1C, NSMAF, NSMCE2, NSRP1, NSUN2, NT5DC2, NTHL1, NTM, NTMT1, NTSR1, NUBP2, NUCB1, NUCLEOLIN, NUDCD2, NUDCD3, NUDT14, NUDT16L1, NUDT22, NUP153, NUP214, NUP50, NUP62, NUP85, NUP98, NXF1, OAZ1, OBSL1, OCIAD2, OGFOD3, OGFR, OGT, OIP5, OOEP, ORAI2, ORAI3, ORC1, OSBPL5, OSTM1, OTUD1, OTUD5, OTUD6B, OXLD1, OXSM, P3H3, PA2G4, PABPC1, PABPC3, PABPC4, PACSIN2, PACSIN3, PAF1, PAFAH1B3, PAK1, PAK4, PAM16, PANK4, PAPLN, PAPOLA, PARD3, PARP1, PARP10, PARP14, PARP6, PATL1, PAXIP1, PAXX, PBLD, PC, PCGF3, PCLAF, PCNP, PCNT, PCNX3, PCOLCE, PCSK7, PCYOX1, PCYT2, PDAP1, PDCD6, PDCD6IP, PDE4DIP, PDGFRA, PDGFRB, PDLIM1, PDLIM2, PDLIM4, PDLIM5, PDLIM7, PDS5A, PDXK, PDZRN3, PEA15, PEPD, PES1, PEX14, PFAS, PFKL, PFKP, PGAM1, PGAP6, PGD, PGF, PGPEP1, PHAF1, PHAX, PHB2, PHC2, PHF14, PHLDA1, PHLDA3, PI4KA, PIAS3, PIAS4, PICALM, PIEZO1, PIGF, PIGQ, PIGT, PIH1D1, PIK3CB, PIK3CD, PIN1, PIP4K2A, PIP5K1A, PIP5K1C, PITPNA, PITPNM1, PITRM1, PKD1, PKN1, PKP4, PLAAT3, PLAGL2, PLAU, PLAUR, PLCD4, PLCG1, PLD3, PLEKHA4, PLEKHA7, PLEKHG2, PLEKHG4, PLEKHG5, PLEKHH3, PLEKHJ1, PLIN3, PLOD3, PLP2, PLPPR2, PLSCR1, PLXNA1, PLXNB1, PLXNB2, PLXNB3, PLXND1, PML, PMM1, PMVK, PNISR, PNN, PNPLA2, PNPLA6, POC5, POGZ, POLA2, POLD1, POLD2, POLD3, POLD4, POLDIP3, POLE, POLE3, POLE4, POLR2B, POLR2E, POLR2J2, POLR2L, POLR3H, POLRMT, POM121, POM121C, POMP, POP4, POP5, POP7, POR, POTEE, PPA2, PPAN, PPDPF, PPFIA1, PPFIA3, PPFIBP1, PPIC, PPIE, PPIF, PPIH, PPM1F, PPM1G, PPME1, PPP1R12C, PPP1R16A, PPP1R35, PPP1R37, PPP1R42, PPP2CB, PPP2R1A, PPP2R5C, PPP2R5D, PPP5C, PPP6R2, PPRC1, PRCC, PRCD, PRCP, PRDM2, PRDX5, PRICKLE3, PRKAB1, PRKCSH, PRKD2, PRMT1, PRMT5, PRMT9, PROSER1, PROZ, PRPF38B, PRPF8, PRPS1, PRR13, PRR14, PRR19, PRR3, PRRC2A, PRSS3, PRUNE1, PRXL2B, PSMA1, PSMA2, PSMA7, PSMB10, PSMC3IP, PSMC5, PSMC6, PSMD1, PSMD2, PSMD4, PSMD6, PSMD8, PSMD9, PSMF1, PSMG3, PSTPIP2, PTDSS2, PTGER2, PTGES3, PTK2, PTK7, PTP4A2, PTPN13, PTPN14, PTPN18, PTPRA, PTPRU, PTRH1, PTRHD1, PUF60, PUM1, PUM2, PUM3, PUS7, PUSL1, PWWP2B, PYCR2, PYCR3, PYGL, PYURF, QKI, QPCT, QRICH1, R3HDM1, R3HDM4, RAB10, RAB11B, RAB32, RAB34, RAB35, RAB40C, RAB43, RAB4B, RAB5IF, RABAC1, RABGAP1, RABGGTA, RAC3, RAD23A, RAD23B, RAD51AP2, RAG1, RAI1, RAI14, RAMP1, RANBP3, RARG, RASA4, RASSF7, RAVER1, RBBP6, RBBP7, RBCK1, RBM12, RBM14, RBM17, RBM19, RBM22, RBM23, RBM25, RBM26, RBM28, RBM39, RBM47, RBM5, RBMS3, RBPMS, RC3H2, RCC1, RCHY1, RCL1, RECQL4, RELA, REPIN1, REPS1, RERE, RESF1, RETREG3, RFC1, RFC2, RFWD3, RFX2, RFXANK, RGL3, RGS12, RGS14, RGS19, RHBDD3, RHBDF1, RHNO1, RHOA, RHOF, RHOT2, RHOU, RIPK1, RIPK4, RIPOR1, RMDN1, RNASEH2C, RNF111, RNF126, RNF167, RNF20, RNF213, RNF214, RNF215, RNF31, RNF38, RNF40, RNF5, RNF7, RNH1, RNPEPL1, RNPS1, ROMO1, RP2, RPA3, RPAP3, RPL13, RPL18, RPL19, RPL24, RPL29, RPL31, RPL34, RPL36, RPL36A, RPL39, RPL4, RPL7, RPL9, RPLP0, RPLP1, RPLP2, RPN1, RPRD2, RPS12, RPS13, RPS15, RPS19, RPS19BP1, RPS2, RPS21, RPS24, RPS25, RPS27, RPS27A, RPS29, RPS4X, RPS5, RPS6, RPS6KB2, RPS9, RPSA, RPUSD1, RRM1, RRM2, RRM2B, RRP15, RSAD1, RSAD2, RSL1D1, RSRC2, RSRP1, RTCA, RTEL1, RTL3, RTN3, RTN4, RUBCN, RUSC1, RUVBL1, RUVBL2, RWDD3, RXRA, S100A13, S100A6, SAAL1, SAC3D1, SAFB, SAFB2, SALL1, SAMD11, SAMD4B, SAP30BP, SAPCD2, SAR1B, SARDH, SARS1, SATB1, SAXO6, SBF1, SBNO2, SCAF4, SCAF8, SCAMP2, SCAMP4, SCAND1, SCMH1, SCOC, SCRIB, SCRN2, SCYL1, SDAD1, SDC2, SDF2L1, SDF4, SDHAF1, SDHAF2, SDHD, SEC11A, SEC31A, SEC61B, SELENOH, SELENOW, SEMA4B, SEMA4C, SENP1, SENP2, SEPTIN11, SEPTIN8, SEPTIN9, SERBP1, SERP1, SERPINE2, SERPINH1, SETD5, SF1, SF3A1, SF3A3, SF3B2, SF3B3, SF3B4, SFSWAP, SFT2D1, SGF29, SGSH, SGSM3, SH3BP4, SH3D19, SH3RF2, SH3TC1, SHC4, SHCBP1, SHFL, SHKBP1, SHMT1, SHMT2, SHQ1, SIGIRR, SIGMAR1, SIK3, SIKE1, SIL1, SIN3B, SIPA1, SIRAL2, SIVA1, SIX5, SKIC8, SLA2, SLAIN2, SLC12A9, SLC15A3, SLC16A2, SLC16A3, SLC16A5, SLC17A9, SLC19A1, SLC20A2, SLC22A23, SLC25A10, SLC25A24, SLC25A3, SLC25A36, SLC25A39, SLC25A51, SLC25A6, SLC29A1, SLC2A1, SLC2A4RG, SLC2A6, SLC2A8, SLC30A9, SLC33A2, SLC35E1, SLC38A10, SLC38A3, SLC39A1, SLC39A13, SLC39A4, SLC41A3, SLC45A3, SLC47A1, SLC4A2, SLC52A2, SLC5A3, SLC66A2, SLC67A1, SLC6A15, SLC75A1, SLC7A6, SLC7A8, SLC9A9, SLCO5A1, SLTM, SMAD1, SMAD3, SMAD5, SMAP2, SMARCA4, SMARCAD1, SMARCB1, SMARCC1, SMARCC2, SMARCD2, SMC1A, SMDT1, SMG7, SMG9, SMIM14, SMIM20, SMN1, SMN2, SMPD4, SMURF1, SND1, SNF8, SNRPA1, SNRPC, SNRPE, SNTG2, SNW1, SNX14, SNX17, SNX18, SOX6, SPAG16, SPAG4, SPAG7, SPATA2L, SPATC1L, SPATS2L, SPCS1, SPCS3, SPDYE2B, SPECC1, SPG7, SPHK2, SPMAP2L, SPON2, SPPL2A, SPPL2B, SPRYD3, SPSB3, SPTY2D1, SQOR, SRC, SRCAP, SREBF1, SREBF2, SRGAP1, SRP68, SRPRA, SRRM1, SRRM2, SRRT, SRSF1, SRSF2, SRSF5, SSBP4, SSH3, SSNA1, SSPN, SSR4, ST13, ST3GAL2, ST3GAL3, ST6GALNAC4, ST7, STAM, STAT3, STEAP3, STIP1, STK10, STK11, STK11IP, STK17B, STK24, STK25, STMN3, STOML1, STRAP, STRIP1, STUB1, STX4, SUCLA2, SUGP1, SUGT1, SUN1, SUN2, SUPT4H1, SUPT5H, SUPT6H, SUV39H1, SYCP3, SYMPK, SYNJ1, SYVN1, TAB1, TACC2, TAF12, TAF2, TAF5L, TAF9, TALDO1, TAOK2, TAPBP, TAPBPL, TARS2, TASOR, TAX1BP3, TBC1D1, TBC1D10A, TBC1D10B, TBC1D16, TBC1D22A, TBC1D31, TBC1D9B, TBCD, TBL3, TBP, TCEA2, TCEAL3, TCERG1, TCF12, TCF20, TCF25, TCF3, TCF7L2, TCIRG1, TCOF1, TCP1, TECPR1, TEDC1, TELO2, TENT4A, TERF1, TERF2, TESK1, TEX261, TEX264, TFDP1, TFEB, THAP1, THAP11, THAP7, THBS1, THEMIS2, THOC2, THOP1, THTPA, TIMM13, TIMM17A, TIMM21, TIMM50, TIPIN, TJAP1, TK1, TKFC, TKT, TLCD3A, TLK1, TMC6, TMED1, TMEM101, TMEM102, TMEM106B, TMEM120B, TMEM129, TMEM131, TMEM132A, TMEM134, TMEM135, TMEM161A, TMEM165, TMEM167A, TMEM177, TMEM183A, TMEM184B, TMEM208, TMEM209, TMEM240, TMEM256, TMEM259, TMEM41B, TMEM44, TMEM45A, TMEM59, TMEM94, TMEM97, TMUB1, TMX2, TMX3, TNFAIP1, TNFRSF14, TNFRSF25, TNFRSF6B, TNK2, TNPO2, TNRC18, TNS2, TNXB, TOE1, TOM1, TOM1L1, TOMM7, TOP3A, TOP3B, TOP6BL, TOPBP1, TOR1AIP1, TOR2A, TOX4, TP53BP2, TPM3, TPT1, TRA2B, TRABD, TRAF3, TRAF3IP2, TRAF7, TRAP1, TRAPPC10, TRAPPC3, TRAPPC5, TRAPPC6A, TRIB1, TRIM24, TRIM25, TRIM28, TRIM47, TRIM55, TRIM59, TRIM62, TRIM8, TRIOBP, TRIP12, TRIP13, TRIP6, TRMO, TRMT2A, TRNP1, TRPM3, TRPV2, TSC22D4, TSEN2, TSEN34, TSG101, TSKU, TSPAN4, TSPO, TSR1, TSR3, TSSC4, TTC17, TTC4, TTC7B, TTLL5, TTYH3, TUBB2B, TUBB3, TUBG1, TUBGCP2, TUBGCP6, TUG1, TULP3, TUT4, TVP23B, TWNK, TXNDC15, TXNDC17, TXNL1, TYMP, TYMS, TZMP1, U2AF1, UBA1, UBA2, UBAP2, UBAP2L, UBASH3B, UBE2D3, UBE2E3, UBE2I, UBE2Q1, UBE2S, UBE2Z, UBN1, UBQLN1, UBTD1, UBTF, UBXN1, UBXN4, UBXN6, UCHL5, UFD1, UHMK1, ULK1, UNC119B, UNC13B, UNC45A, UNC45B, UNC5C, UNC5D, UNC93B1, UPF3A, UQCC3, UQCC4, UQCC5, UQCR11, UQCRC1, URGCP, USP10, USP15, USP19, USP33, USP36, USP4, USP42, USP47, UTP14A, UTP18, UTP4, UTS2B, VAPB, VARS1, VARS2, VASN, VASP, VAT1, VCAN, VCF1, VCL, VDAC1, VIM, VMA21, VPS11, VPS13C, VPS51, VPS52, VPS54, VPS72, VPS8, VWA1, WAC, WASF2, WDR13, WDR18, WDR26, WDR4, WDR41, WDR43, WDR54, WDR86, WDR89, WDR90, WIPF2, WIZ, WNK1, WNT7B, WRAP53, WSB2, WWP2, WWTR1, XIAP, XPO1, XPO6, XRCC1, XRCC2, XRCC3, XTBD1, YBX1, YBX3, YIF1A, YIF1B, YIPF2, YIPF3, YIPF4, YKT6, YPEL3, YTHDC1, YWHAH, YY1, ZACN, ZBED3, ZBTB11, ZBTB12, ZBTB2, ZBTB45, ZC3H14, ZCCHC7, ZCCHC8, ZDHHC12, ZDHHC14, ZDHHC16, ZDHHC18, ZDHHC24, ZDHHC5, ZDHHC8, ZEB1, ZFAND2B, ZFR, ZFTRAF1, ZFYVE21, ZFYVE27, ZGPAT, ZIC4, ZMIZ2, ZMPSTE24, ZMYND11, ZNF100, ZNF106, ZNF107, ZNF141, ZNF207, ZNF226, ZNF280D, ZNF333, ZNF346, ZNF358, ZNF384, ZNF385B, ZNF395, ZNF43, ZNF532, ZNF575, ZNF581, ZNF598, ZNF628, ZNF652, ZNF668, ZNF692, ZNF7, ZNF747, ZNF775, ZNF780A, ZNFX1, ZNRD2, ZPR1, ZSCAN2, ZSWIM1, ZSWIM8, ZWILCH, ZYG11B, ZYX
Column: srep40325-s2.xls-Significant_genes-Gene; srep40325-s2.xls-ALl_signficant_transcripts-Gene
Caption: Supplementary File 1

Paper: PMC5220314
